Source: Rummagene, which extracts columns of genes from supplementary tables. Genes are given as human symbols even where the study used another organism, and not in the table's order.

Genes (11): MME, IL7R, CD27, CD8A, CD38, CD19, CD4, CD24, CCR7, PTPRC, FAS
Column: DataSheet_1.docx-0-Antibodies
Caption: Concerning T cells, there was a non-statistically significant decrease in CD4+ cell count ( **Supplementary data**)  Click here for additional data file

Paper: PMC10025349
